Gene lists read by software from the paper's tables and supplementary files (Rummagene). Names were converted to human gene symbols, whatever the organism studied; row order is not kept.

Genes (75): NPPB, KITLG, DKK1, TNFRSF11A, IL16, IKBKG, FGF21, ITGB1BP2, GLO1, VSIG2, AMBP, PDCD1LG2, FGF23, HAVCR1, HAO1, TNFRSF10A, PRSS27, ACE2, THPO, OLR1, SRC, IL6, FABP2, IL36R, CXCL1, LEP, SELPLG, IL27, DECR1, THBS2, SPON2, PTX3, CD4, CD40LG, CTRC, ADM, PGF, BMP6, TF, CEACAM8, MARCO, TGM2, CD84, IL17D, IDUA, SERPINA12, CCL17, SOD2, REN, SORT1, TNFRSF10B, XCL1, AGRP, MMP12, HBEGF, PAPPA, PRSS8, PARP1, TEK, STK4, PIGR, VEGFD, CCL3, IL4R, DCN, IL18, TNFRSF13B, MERTK, PRELP, SLAMF7, LPL, MMP7, CA5A, ADAMTS13, CTSL
Column: Data_Sheet_1.docx-2-Entry_name
Caption: reported as per the Strengthening the Reporting of Observational Studies in Epidemiology (STROBE) guideline (**Supplementary Table 1**)  Click here for additional data file

Genes (40): CTRC, SERPINA12, IL18, SOD2, PAPPA, SRC, PRSS27, BOC, ADM, IDUA, FGF23, STK4, HAVCR1, FGF21, REN, TNFRSF11A, IL6, TNFRSF10A, TEK, IL27, SPON2, KITLG, BMP6, PGF, ANGPT1, TF, THBS2, OLR1, IL36R, IL17D, DECR1, IL4R, ADAMTS13, CD40LG, TNFRSF10B, CD84, CXCL1, MERTK, SLAMF7, GLO1
Column: Data_Sheet_1.docx-3-biomarkers; Data_Sheet_1.docx-4-biomarkers
Caption: reported as per the Strengthening the Reporting of Observational Studies in Epidemiology (STROBE) guideline (**Supplementary Table 1**)  Click here for additional data file

Genes (36): ACE2, MMP7, CCL17, SELPLG, GDF2, MMP12, PDCD1LG2, CCL3, PRELP, LPL, XCL1, VEGFD, CEACAM8, AMBP, CA5A, FABP2, DCN, LEP, SORT1, MARCO, NPPB, IL16, TGM2, THPO, PRSS8, AGRP, VSIG2, CTSL, PTX3, HAO1, PARP1, CD4, ITGB1BP2, IKBKG, TNFRSF13B, HBEGF
Column: Data_Sheet_1.docx-3-biomarkers_1; Data_Sheet_1.docx-4-biomarkers_1
Caption: reported as per the Strengthening the Reporting of Observational Studies in Epidemiology (STROBE) guideline (**Supplementary Table 1**)  Click here for additional data file

Genes (39): TNFRSF10A, CXCL1, FGF21, PGF, PRSS27, MERTK, IL18, SLAMF7, IL27, CD40LG, TNFRSF11A, GLO1, STK4, REN, IDUA, FGF23, BOC, SRC, ANGPT1, SPON2, CD84, HAVCR1, IL36R, DECR1, KITLG, CTRC, OLR1, SERPINA12, IL6, TNFRSF10B, TEK, ADAMTS13, PAPPA, IL17D, TF, SOD2, IL4R, ADM, BMP6
Column: Data_Sheet_1.docx-5-biomarkers
Caption: reported as per the Strengthening the Reporting of Observational Studies in Epidemiology (STROBE) guideline (**Supplementary Table 1**)  Click here for additional data file

Genes (37): LEP, TGM2, THBS2, LPL, AMBP, MMP7, PRELP, IKBKG, HAO1, PDCD1LG2, SELPLG, MARCO, CD4, VSIG2, AGRP, CEACAM8, PTX3, CTSL, THPO, FABP2, XCL1, SORT1, HBEGF, GDF2, PRSS8, CCL17, IL16, VEGFD, MMP12, DCN, ITGB1BP2, TNFRSF13B, NPPB, PARP1, ACE2, CCL3, CA5A
Column: Data_Sheet_1.docx-5-biomarkers_1
Caption: reported as per the Strengthening the Reporting of Observational Studies in Epidemiology (STROBE) guideline (**Supplementary Table 1**)  Click here for additional data file

Genes (20): AMBP, PDCD1LG2, IL27, PGF, TF, ADM, TNFRSF13B, THBS2, XCL1, IL36R, FGF23, SPON2, VEGFD, LEP, MMP7, NPPB, CD4, TNFRSF11A, CTSL, AGRP
Column: Data_Sheet_1.docx-7-MEDIA-DHF_cohort
Caption: reported as per the Strengthening the Reporting of Observational Studies in Epidemiology (STROBE) guideline (**Supplementary Table 1**)  Click here for additional data file

Genes (9): LEP, ADM, XCL1, PRELP, DCN, NPPB, FGF23, LPL, HAVCR1
Column: Data_Sheet_1.docx-7-STANISLAS_cohort
Caption: reported as per the Strengthening the Reporting of Observational Studies in Epidemiology (STROBE) guideline (**Supplementary Table 1**)  Click here for additional data file

Genes (6): CD4, SLAMF7, AGRP, IL4R, NPPB, THBS2
Column: fcvm-08-754784.nxml--Unnamed_4
Caption: (TNFRSF11A), pentraxin-related protein 3 (PTX3), cathepsin L1 (CTSL1), and CD4 (FDR, q < 0.001) (**Table 2**)  Multivariable selected biomarkers for each echocardiographic parameter in the RA porto cohortBiomarkersADMPGFTNFRSF11ATIE2SPON2THBS2PRELPPTX3CTSL1CD4TroponinBNPNTproBNP

Genes (11): TEK, TNFRSF11A, PTX3, SPON2, ADM, PGF, CTSL, NPPB, PRELP, CD4, THBS2
Column: fcvm-08-754784.nxml--Unnamed_8

Paper: PMC8636810
